Source: Rummagene, which extracts columns of genes from supplementary tables. Genes are given as human symbols even where the study used another organism, and not in the table's order.

Genes (142): ACVR2B AHI1 AK7 ANKS3 ANKS6 APC ARL13B ARL2BP BBS1 BBS10 BBS12 BBS4 BBS5 BBS7 BMP4 BMPR2 BMS1 CAMK2A CAMK2B CAMK2G CCDC39 CCDC40 CEP131 CEP290 CEP41 CEP70 CFAP45 CFAP46 CFAP52 CFAP53 CFC1 CHD7 CIMAP3 CITED2 COBL CRELD1 DAW1 DNAAF1 DNAAF10 DNAAF11 DNAAF19 DNAAF2 DNAAF4 DNAAF5 DNAH1 DNAH10 DNAH12 DNAH14 DNAH17 DNAH2 DNAH3 DNAH6 DNAH7 DNAH8 DNAH9 DNAI2 DNAI3 DNAI4 DNAL1 DNAL4 DRC2 EPB41L5 FGFR4 FOXC1 FOXH1 FZD2 GALNT11 GDF1 GJA1 GPR22 GSK3B HES7 IER2 IFT46 IFT56 IFT88 INVS ISL1 KIF3A KIF3B KLF8 LEFTY1 LEFTY2 LRRC56 LZTFL1 MAN1A2 MEGF8 MMP21 MNS1 MYO1D NEK2 NEK8 NFATC1 NIPBL NKD1 NKX2-5 NODAL NOTCH1 NOTO NPHP3 NPHP4 NUMB NUP188 NUP205 NUP210 ODAD4 PACRG PCSK6 PFKP PIH1D1 PIH1D2 PITX2 PKD1L1 PKD2 POC1B POLL PTPN11 RAI2 RCSD1 RFX2 RFX3 RIPPLY1 RNF115 ROCK2 RPSA SESN1 SHH SHROOM3 SMAD2 SNX10 SPAG1 SUPT16H TBX6 TCTN2 TGFBR2 TTC8 UVRAG WDR18 WDR5 ZFYVE16 ZIC3 ZNF423
Column: Table1.xlsx-Sheet1-Gene_Name
Caption: Click here for additional data file

Paper: PMC9083912
